Paper: PMC8898660
Gene lists read by software from the paper's tables and supplementary files (Rummagene). Names were converted to human gene symbols, whatever the organism studied; row order is not kept.

Column: 10489_2022_Article_3335.nxml--States
Caption: multiplied to transitioning probabilities in order to determine the optimal weight coefficients accordingly. Table **4**  Optimal weight coefficientsC1C2C3C4C5C6C7C8C9ξ*
Genes (7): C9, C4A, C3, C7, C5, C6, C2
